Paper: PMC12277940
Gene lists read by software from the paper's tables and supplementary files (Rummagene). Names were converted to human gene symbols, whatever the organism studied; row order is not kept.

Column: JPI-77-e70067-s001.xlsx-Supplementary_Table_7-Unnamed_4
Genes (378): PKD1, SOD3, CYP24A1, SERPINF1, MAEA, RNF149, COLEC12, USP28, IL36R, MPHOSPH8, NTRK2, SLC39A14, CD209, LYZL2, ESM1, IGFBP1, VWC2L, CLEC10A, SMPDL3B, SHBG, HMCN2, DNER, CXADR, GSN, CD93, SPRED2, CD248, CNTN5, VNN2, CXCL16, ENPP5, TOR1AIP1, MAGED1, LILRB5, MYOM2, GPC1, ENTR1, MMP8, B2M, TCN1, ITGB7, NRCAM, RGMB, MELTF, PON3, ROR1, CRTAM, CD59, DAND5, PQBP1, STC1, LPCAT2, IL32, IFNL2, PAG1, BRD1, IL7R, ITGB1, THSD1, TG, MMP7, SIGLEC6, DDR1, LRG1, ITGA5, CSF1R, TFF2, FDX2, SGSH, IGSF21, INPP5J, COL1A1, KLK8, ACRV1, KLK12, TNNI3, CST5, GFRA3, GFRAL, REN, HAO1, ITGAL, FAM20A, ITIH3, ITGB2, IL18R1, PRTN3, GBP2, CCER2, CD28, VIT, LRP1, CANT1, MFAP5, IL16, C1orf56, RBP7, ADAMTS13, CRIP2, SART1, AMFR, SIGLEC10, LEO1, SLAMF6, PLXDC1, GH1, XG, KIR2DL3, RTBDN, TRIM24, CIT, ERBB4, ADGRG2, MPO, EXTL1, ENPP6, C1QTNF9, SLAMF8, SETMAR, SLITRK6, IL10RB, FABP2, LRRN1, CES1, HRC, INHBB, SCARF2, DCLRE1C, FCN2, TNFRSF11A, AREG, LRRC38, VEGFA, TNXB, YTHDF3, CD101, ASGR1, CA9, AMN, HPSE, PGF, LACRT, MOG, ARSA, QPCT, EPHB6, SERPINA7, ADAMTS8, PLIN3, CLUL1, GZMA, IL36G, LILRB2, ANGPTL3, CD80, TNFRSF4, MCAM, ADA, IL10RA, CRYGD, SIT1, PTP4A3, CEP164, ANXA5, CST7, CD99L2, FOLR3, MYL3, TPR, CCL18, ERBB2, NPTN, SPINK5, VSIG4, NRTN, COMP, MXRA8, DPT, PI3, REST, GASK1A, PLAU, CNTN2, VAT1, OLR1, MRC1, PIK3AP1, FAS, DUT, CLEC1A, HPGDS, SCG2, MDGA1, THBS4, NPHS1, PKD2, PZP, PDZK1, ADAMTS16, GKN1, TSNAX, AKAP12, HS6ST2, CRH, LRRC37A2, CD38, FETUB, CLMP, PGLYRP2, GALNT2, ITM2A, SLURP1, SDC1, FSTL3, CD83, CLEC4A, TNFRSF10A, PLAT, TNFSF8, MAMDC2, C1RL, TMPRSS5, PCSK7, ORM1, TCTN3, SSC4D, JAM2, INHBC, ACAN, HDGF, TEK, ASAH1, ICOSLG, PLB1, TNFRSF10C, GDNF, NAMPT, DRAXIN, IL31RA, IL17D, CD4, SLITRK2, ACE2, NT5E, KIRREL2, EPCAM, TIMM10, ITGB5, CCL26, LTBP2, SH3GL3, COL6A3, FCRL5, LEFTY2, SORT1, FASLG, CA6, SFRP1, PROK1, ADAM8, PRND, SLIT2, LY96, PLIN1, LECT2, CILP, CGA, ING1, UNC79, TYRP1, SNCG, PRAME, MRPL28, SERPINA5, CHRDL1, SLITRK1, LILRA2, TGFBR2, TEF, EDIL3, ITGAM, SHISA5, ITGB6, CD33, SCN4B, VAMP5, CD34, HMOX1, PPP1R14D, ELOB, ACP5, CBLN4, GNLY, CFI, ADAMTSL4, MERTK, RLN2, FABP4, LRIG1, CDNF, HSD11B1, CD22, ADAMTSL5, MYL6B, CEACAM1, CXCL10, CFHR5, C2, HSPB6, CD164, PSPN, PSG1, NRP1, SUGP1, NOMO1, PSMD5, FCAR, TNFSF13, CA14, CCL14, HAVCR1, TNFRSF19, LEP, LGALS1, ARHGAP5, NTF3, MAN2B2, LRRC25, YAP1, DCC, WIF1, UMOD, VWA1, MRPL24, PTN, CXCL14, IGFBPL1, KIAA0319, EFNA4, PPY, IMMT, CCL22, MRPL58, SPP1, BMP10, CCL23, LGALS9, COL18A1, NCAM1, IFNL1, LRPAP1, FAM3B, PDGFC, THY1, ARID4B, TACSTD2, LPL, CELSR2, IGDCC4, FABP9, FBLN2, CDH15, SEMA3F, CD1C, FLT3, ITGAV, CLEC4M, TGM2, CASP1, ZNRF4, IL20, CD36, ANGPTL2, CNTN1, IL12RB1, CPA2, SIGLEC1, CDHR2

Column: JPI-77-e70067-s001.xlsx-Supplementary_Table_7-Unnamed_8
Genes (46): OXT, ECHS1, CRELD1, CCL16, SPINK4, NFATC3, ADAMTS8, NCAN, MYL3, CCN5, BAG3, CA14, ARSA, CHGB, FST, CHI3L1, IL15, SCPEP1, APOA4, CCER2, KLK8, GAL, MYOM3, SERPING1, CNTN1, ANG, CNTN5, STC1, MATN3, RBP2, REG4, ITGB2, HEG1, SELL, ACE2, ROBO2, PODXL2, GPR15LG, QSOX1, CDCP1, ITGAV, JUN, PRSS2, FABP2, ACY1, MEPE

Column: JPI-77-e70067-s001.xlsx-Supplementary_Table_7-Unnamed_12
Genes (60): FGF23, CTSO, PTPRF, CLEC6A, CEACAM5, ENPP5, ITGB6, HSPG2, DCN, EDA2R, C1QTNF9, KLK14, PPY, KLK11, LDLR, INHBB, SMOC2, TNFRSF19, ARHGEF5, IGFBPL1, CALCB, KDR, CTHRC1, CD8A, CA4, RGMA, THY1, OSM, LAMP3, CD59, IGFBP1, IL13RA1, HSD11B1, CLEC3B, CTBS, BCHE, ST3GAL1, PCDH17, CBLIF, MAMDC2, PEPD, FBLN2, COL15A1, NOTCH2, GPA33, CA6, COL1A1, PAMR1, FABP4, OBP2B, CDNF, DSG2, FASLG, CA14, MEGF10, CLEC4A, NOTCH3, ANGPT2, CPA2, ACP5

Column: JPI-77-e70067-s001.xlsx-Supplementary_Table_7-Unnamed_16
Genes (94): ITGA11, PRSS8, SPINK6, CCL20, HPGDS, SRPX, TIMD4, ANGPT2, ADGRD1, ADGRG2, SNCG, OFD1, ACP5, CRTAC1, KLK11, LAMP1, ENPP7, CALCB, MAMDC2, CKB, PTPRF, RGMA, EDA2R, CDON, CA4, NRP1, LCP1, SERPINA11, IGFBPL1, CD300LG, NOTCH2, C7, CELSR2, TFF3, COL4A1, ST6GALNAC4, GH1, PRRT3, NOTCH3, CPA2, CST5, KYNU, SEZ6, CD99L2, KDR, CXCL17, GHR, PCDH17, SORCS2, LAMP3, SOD2, DKK3, OBP2B, DIPK2B, INHBB, CHRDL1, CCN3, TCTN3, KLRF1, WFIKKN2, FGF23, CA14, TNR, LMOD1, KLRD1, BCAM, TPK1, THY1, SCGB1A1, DPP4, IL1RN, SEZ6L, MZB1, COMP, IL13RA1, SSH3, TNN, CPM, CLEC3B, GBP1, FBLN2, GUCA2A, PEPD, BAG3, LDLR, BMP10, IGFBP2, CGA, FNDC1, PRL, COL15A1, ITGAV, IFNLR1, PRCP

Column: JPI-77-e70067-s001.xlsx-Supplementary_Table_7-Unnamed_20
Genes (92): ARSB, THY1, MXRA8, PODXL2, ASAH2, LRRN1, BMAL1, LIFR, RSPO1, INHBB, CCN4, C8B, CXCL12, SCGB3A1, ATRN, FGF23, LAIR2, DSG4, VIT, CGREF1, IL33R, SMPDL3A, S100G, ADAMTSL5, FABP2, SERPINA11, ENPP5, FGF5, CES2, SPON2, CRHBP, FDX2, HAVCR1, SPINK5, TBC1D17, NAAA, AMN, MATN3, VEGFD, TYRO3, PSPN, CLC, CCL7, AXL, NXPH3, IL22, OPTC, WNT9A, FMR1, COL4A1, CRH, CES3, FETUB, CXCL16, C1QTNF1, CDC123, FABP6, IGFBP7, AGER, IL5, IL15, IL12RB1, PLB1, CXCL14, CRISP3, KRT5, FABP1, STX16, KLRK1, CDHR5, TIMD4, KLK14, LRRC37A2, CCER2, SPINK6, IGSF21, ADAMTS8, CCL14, ACAN, CASQ2, DKK3, CASP1, CDH2, AGR3, SERPINF2, PDCD6, SCG3, FUCA1, FOLR1, SETMAR, FSTL3, THSD1

Column: JPI-77-e70067-s001.xlsx-Supplementary_Table_7-Unnamed_24
Genes (97): SBSN, TREM2, ERBB3, PALM2AKAP2, THBS2, NXPH3, KLKB1, NT5E, SIGLEC9, NOTCH1, MUC13, SWAP70, ACP5, CHGB, GPR37, F11, KLRD1, FURIN, TGFBI, IL1R2, MET, PVR, MRC1, TFPI2, COL15A1, CALCA, ITGB6, TNFSF12, IL18, CRELD1, APOF, MEGF9, HSPG2, ODAM, CD70, DSG4, GLT8D2, GLYR1, FGFBP1, WFIKKN2, SHC1, CBS, SLITRK6, ANGPT2, ANGPTL4, CTSB, KRT8, SULT2A1, CCL21, C8B, IDS, FGF21, SGSH, ADAM12, ISM1, GFRA1, RTBDN, ATRN, ITGAV, ACE2, SORBS1, CHAD, IL13RA1, CTRL, UPB1, IGFBP2, CNTN5, CA8, FGFBP2, PPL, PLXDC1, ENPP7, RGMB, AMY2B, LRRN1, SNCG, SIGLEC10, LGALS9, OXT, SERPING1, IGSF9, PTPRZ1, PRAP1, MXRA8, PLXDC2, INSL5, IL19, CA3, HAO1, IGSF21, FDX1, SPON2, PRRT3, PCBD1, CES2, SEZ6, SCGB3A2

Column: JPI-77-e70067-s001.xlsx-Supplementary_Table_11-Unnamed_2
Genes (68): GGT1, TREM2, CCL21, ADM, LRRC25, QSOX1, C7, AGR3, KIF1C, CCN4, HYAL1, CA14, KLK13, CLEC4A, MXRA8, OLR1, OXT, TNFRSF10B, CD248, MMP8, CD5, CRELD1, SLAMF1, LEP, CCDC80, ARHGEF5, ADAM8, SERPING1, IL33R, BCAN, NCAN, KRT8, NRP1, VSTM2L, CES2, ADAMTSL5, PRAP1, CD207, REG4, MET, PLA2G7, KLRD1, TNFRSF10A, ART3, LPL, CASP1, CCL7, STC1, GAL, RTN4R, ANGPTL4, HIP1R, SNCG, CHI3L1, IL18R1, RBP2, CILP, ESM1, SCARB2, ASAH1, ANGPT2, CD4, CXCL16, HAVCR1, TNFRSF11A, PLAT, PTPRK, IGFBPL1

Column: JPI-77-e70067-s001.xlsx-Supplementary_Table_11-Unnamed_7
Genes (86): CDHR2, IGFBP1, LRPAP1, PON3, CES1, CD28, ACP5, CD83, CBLN4, CD22, PQBP1, ADAM8, FAM20A, MPO, LGALS1, ADAMTSL5, SLIT2, LEP, ENTR1, TOR1AIP1, GZMA, ASAH1, NRP1, COLEC12, C1orf56, TNFRSF11A, ANGPTL2, HAO1, LGALS9, CILP, ADGRG2, CD80, IGFBPL1, MMP8, HSD11B1, ARSA, RBP7, C2, AKAP12, ANGPTL3, CST7, SIGLEC10, CA14, HAVCR1, SEMA3F, FABP4, SNCG, CASP1, MXRA8, OLR1, GSN, NRCAM, IL18R1, FCRL5, TNFRSF10A, CRH, LPL, COL6A3, CLUL1, LRRC25, TNFSF13, SOD3, CFI, FSTL3, SSC4D, REN, INHBC, CD4, ASGR1, TNFSF8, CLEC4A, VSIG4, CXCL10, SIT1, ESM1, AREG, CD248, MERTK, UMOD, PLAT, PAG1, VWA1, MMP7, MRC1, PGF, CSF1R

Column: JPI-77-e70067-s001.xlsx-Supplementary_Table_11-Unnamed_12
Genes (25): CHI3L1, RBP2, MATN3, ACE2, FABP2, OXT, HEG1, SCPEP1, QSOX1, GAL, CA14, REG4, SERPING1, CDCP1, CRELD1, NFATC3, APOA4, ITGB2, CCL16, STC1, GPR15LG, SPINK4, NCAN, ANG, PODXL2

Column: JPI-77-e70067-s001.xlsx-Supplementary_Table_11-Unnamed_17
Genes (33): FABP1, FETUB, IL33R, CRHBP, SPON2, ARSB, CCN4, AGR3, SERPINF2, SETMAR, CGREF1, C1QTNF1, CCL7, CRH, CASP1, ADAMTSL5, CES2, LIFR, MXRA8, AGER, FABP2, CES3, CXCL16, IL22, FGF23, HAVCR1, MATN3, IGFBP7, ACAN, KLRK1, CDH2, IL12RB1, ATRN

Column: JPI-77-e70067-s001.xlsx-Supplementary_Table_11-Unnamed_22
Genes (40): ERBB3, MRC1, IL18, NT5E, TFPI2, IL1R2, TNFSF12, PVR, FGFBP1, IGFBP2, TGFBI, ATRN, CBS, FGF21, WFIKKN2, CES2, OXT, ENPP7, MXRA8, SPON2, IL19, AMY2B, SERPING1, TREM2, KRT8, ACE2, THBS2, MUC13, CHAD, KLRD1, GFRA1, CRELD1, ACP5, UPB1, CNTN5, MEGF9, ANGPT2, SIGLEC9, SULT2A1, HAO1

Column: JPI-77-e70067-s001.xlsx-Supplementary_Table_12-Unnamed_2
Genes (29): ASAH1, GALNT2, IL18R1, ADAM9, CXCL16, HAVCR1, TNFRSF10B, TNFRSF10A, ADM, INHBB, PLAT, ANGPTL4, MMP8, IL33R, REG4, CCL21, CD302, PRAP1, CCDC80, TREM2, CA6, CD4, SEPTIN8, RBFOX3, GAL, BCAN, CILP, RTN4R, C7

Column: JPI-77-e70067-s001.xlsx-Supplementary_Table_12-Unnamed_7
Genes (28): ASGR1, QPCT, CD80, PGF, TOR1AIP1, PON3, RBP7, PLAT, LGALS9, COL18A1, LGALS1, CXCL16, MMP7, INHBB, CD34, FABP4, MMP8, IL18R1, CXCL10, GALNT2, HSD11B1, HAVCR1, CD4, VSIG4, CA6, TNFRSF10A, COLEC12, COL6A3

Column: JPI-77-e70067-s001.xlsx-Supplementary_Table_12-Unnamed_12
Genes (6): CCL16, FABP2, ACE2, GAL, REG4, SPINK4

Column: JPI-77-e70067-s001.xlsx-Supplementary_Table_13-Unnamed_2
Genes (34): CAPG, ASAH1, IGFBPL1, MMP8, ADAMTS8, COMP, ANGPTL4, ITGA5, GAL, TNXB, FAP, TNFRSF10C, MELTF, RBFOX3, TNFRSF10B, GPC1, ADAM8, CA14, OLR1, SORBS1, CA6, ADM, PRAP1, TNFRSF10A, NCAN, GGT1, CKAP4, ART3, ENPP5, SCARB2, ITGAV, HAVCR1, ADAM9, BCAN

Column: JPI-77-e70067-s001.xlsx-Supplementary_Table_13-Unnamed_7
Genes (46): PON3, IGDCC4, LRRN1, FASLG, SOD3, OLR1, CA6, ORM1, FSTL3, ASAH1, SEMA3F, TNFRSF10C, CDHR2, HAVCR1, MCAM, MMP7, IGFBPL1, CA14, QPCT, ENPP6, MMP8, ENPP5, AREG, COMP, ASGR1, GSN, MPO, GPC1, VSIG4, DNER, CST7, JAM2, FCAR, CD34, MELTF, CD83, ADAMTS8, TACSTD2, TNFRSF10A, CD80, ITGAV, VNN2, PTN, LGALS9, COL18A1, ADAM8

Column: JPI-77-e70067-s001.xlsx-Supplementary_Table_14-Unnamed_2
Genes (83): RNF149, RTN4R, SORBS1, IGFBPL1, PLAT, LRRC25, FSTL1, IL18R1, CCL21, TNFRSF10A, CAPG, PRSS2, ADAM8, DRAXIN, STC1, IL15, TNFRSF10C, ORM1, CXCL16, CFC1, ITGAV, CELSR2, LIFR, TNFRSF11A, PRND, SCARB2, NRP1, PSPN, HYAL1, XCL1, SART1, CKAP4, CSF1R, THY1, VIT, SFRP1, NELL1, RBFOX3, HAVCR1, CD4, MAMDC2, CCN4, CD5, CD302, REG4, RBP2, SNCG, C7, ADAM12, TREM2, GAST, PRSS22, TGOLN2, TNFRSF10B, ANGPTL4, ADAM9, ADAMTS16, INHBB, CCDC80, JUN, FAP, NFASC, OXT, KIF1C, HIP1R, CD207, ANGPT2, LMOD1, MMP8, CILP, ITGA5, PRAP1, PLA2G7, CLMP, PI3, CCL7, SLAMF1, CHI3L1, ADM, CRELD1, LEP, QSOX1, SEPTIN8

Column: JPI-77-e70067-s001.xlsx-Supplementary_Table_14-Unnamed_7
Genes (94): CST7, ERBB4, ADAM8, MMP8, CSF1R, TGFBR2, MPO, INHBC, ADGRG2, DPT, FCRL5, SEMA3F, LRRC38, LRG1, LGALS9, LGALS1, EPHB6, CD83, VIT, FSTL3, CD4, PTP4A3, LEO1, SART1, COLEC12, QPCT, TNFRSF11A, CRTAM, THY1, UMOD, CD80, COL6A3, SLAMF6, PRND, CXCL10, HAVCR1, PLAT, MAMDC2, INHBB, USP28, LY96, AREG, COL18A1, RBP7, LILRB2, YAP1, ADAMTS16, TNFRSF10A, TNFRSF10C, GDNF, LRIG1, CD28, RLN2, DRAXIN, IFNL2, TG, ORM1, ASGR1, TNFSF13, CLMP, IGFBPL1, CFI, CXADR, MRC1, CCER2, SFRP1, LRRC25, RNF149, LEP, MFAP5, PSPN, NRP1, PI3, SIGLEC6, PON3, VSIG4, PGF, CELSR2, IL18R1, SPINK5, CD38, REN, MERTK, CILP, VNN2, VWA1, ITIH3, FABP4, MMP7, SHISA5, HS6ST2, CHRDL1, SIGLEC10, SNCG

Column: JPI-77-e70067-s001.xlsx-Supplementary_Table_14-Unnamed_12
Genes (35): CHRDL1, FGF23, MAMDC2, SCGB1A1, ANGPT2, TFF3, CD300LG, NRP1, IGFBP2, SEZ6L, DKK3, C7, LMOD1, NOTCH2, COL15A1, FBLN2, RGMA, EDA2R, KLK11, THY1, GUCA2A, SNCG, IGFBPL1, ADGRG2, CELSR2, ITGAV, NOTCH3, PRRT3, SORCS2, INHBB, CALCB, BCAM, CA14, CA4, CST5

Column: JPI-77-e70067-s001.xlsx-Supplementary_Table_14-Unnamed_17
Genes (26): PSPN, FABP6, CDH2, IL22, IL15, HAVCR1, FGF23, AXL, LIFR, FABP1, SPON2, IL12RB1, CGREF1, VIT, C1QTNF1, IGFBP7, INHBB, CRHBP, CCL14, TIMD4, CCN4, CXCL16, FABP2, CRISP3, LAIR2, CCL7

Column: JPI-77-e70067-s001.xlsx-Supplementary_Table_14-Unnamed_22
Genes (7): OXT, FGF21, TFPI2, CA3, MUC13, MRC1, CRELD1

Column: JPI-77-e70067-s001.xlsx-Supplementary_Table_15-Unnamed_2
Genes (68): ADAMTS16, ASAH1, ITGA5, INHBB, FSTL1, RBFOX3, ANGPT2, LIFR, KRT8, FAP, ZCCHC8, IL33R, REG4, LMOD1, PRAP1, ICAM4, RNF149, IL18R1, QSOX1, CCL7, MET, SEPTIN8, OLR1, TNFRSF11A, CXCL16, CD4, GGT1, RBP2, TNFRSF10A, CHI3L1, FGA, PLAT, HAVCR1, CILP, ITGAV, MMP8, NELL1, CCN4, C7, LRRC25, NFASC, CASP1, CCN3, THY1, IGFBPL1, CCL21, ADAM9, TREM2, TNFRSF10C, CKAP4, MAMDC2, SCARB2, ORM1, ADM, CFC1, GAST, ADAM12, IL15, MXRA8, SFRP1, IGSF21, HIP1R, ADAM8, CD302, GSTT2B, PI3, TNFRSF10B, CAPG

Column: JPI-77-e70067-s001.xlsx-Supplementary_Table_15-Unnamed_7
Genes (71): IL18R1, PQBP1, IFNL1, LGALS1, CD38, COLEC12, TNFSF13, TNFRSF10C, LGALS9, CXCL16, TNFRSF11A, AREG, MPO, FSTL3, UMOD, OLR1, INHBB, PTN, FCAR, VWA1, CD80, LEO1, ADGRG2, MRC1, CASP1, TOR1AIP1, SIGLEC10, ORM1, MMP8, COL18A1, LRIG1, IGFBPL1, LY96, HPGDS, CCL22, SFRP1, USP28, THY1, CILP, REN, VSIG4, MMP7, CHRDL1, FDX2, SHISA5, ASAH1, CD4, CXADR, RNF149, PON3, CST7, PI3, SIGLEC6, HAVCR1, RBP7, YAP1, COL6A3, LRRN1, GDNF, ADAMTS16, CXCL10, ASGR1, PGF, ITIH3, PRTN3, TNFRSF10A, ADAM8, COL1A1, GSN, FOLR3, CD83

Column: JPI-77-e70067-s001.xlsx-Supplementary_Table_15-Unnamed_12
Genes (23): ANGPT2, EDA2R, SNCG, ADGRG2, THY1, KDR, COL4A1, C7, SORCS2, ITGAV, DPP4, HPGDS, ITGA11, CLEC3B, SERPINA11, IGFBPL1, BCAM, LMOD1, FGF23, TFF3, MAMDC2, CHRDL1, INHBB

Column: JPI-77-e70067-s001.xlsx-Supplementary_Table_15-Unnamed_17
Genes (26): IGFBP7, FABP1, IL15, CCL7, ENPP5, IL33R, THY1, CXCL16, FABP2, SPON2, FGF23, MXRA8, LIFR, IL22, FDX2, IL12RB1, CCN4, INHBB, CRHBP, S100G, HAVCR1, IGSF21, CASP1, CDH2, LRRN1, SERPINA11

Column: JPI-77-e70067-s001.xlsx-Supplementary_Table_15-Unnamed_22
Genes (22): SPON2, ANGPT2, GFRA1, GPR37, MRC1, ADAM12, TFPI2, SIGLEC10, IGSF21, CNTN5, ITGAV, SGSH, PVR, ACE2, CHAD, FGFBP1, TREM2, KRT8, IL19, LRRN1, THBS2, MXRA8

Column: JPI-77-e70067-s001.xlsx-Supplementary_Table_22-Unnamed_1; JPI-77-e70067-s001.xlsx-Supplementary_Table_23-Unnamed_1
Genes (458): SPINK6, ANGPTL3, FCRL5, LY96, LGALS9, FABP9, CDH2, ITGA11, CST7, RGMA, CLEC10A, PLXDC1, CTSO, DPT, LDLR, CD177, CGA, CRTAM, IL16, ANGPTL4, QPCT, SORCS2, IL7R, AGR3, PRSS8, SMOC2, ASGR1, COMP, CD70, KLK12, NELL1, SIGLEC7, PLA2G7, XCL1, CNTN2, GZMH, VWF, FURIN, PRTN3, EFNA4, HSPB6, MZB1, MATN3, LILRA2, SOST, ST3GAL1, IFNLR1, CA9, ASAH2, PLAU, CDHR5, PTN, FABP1, PFDN2, ICAM4, MDGA1, RSPO1, PGF, SCARF2, GALNT2, COL18A1, PSIP1, VWA1, CD28, KYNU, NRCAM, NINJ1, PRSS2, PDCD6, TNFRSF10C, IL36R, REN, CXCL17, IL1RN, PRDX6, COL1A1, EPHB6, TFPI2, NRTN, JAM2, CCN5, TNFSF13, TIMD4, AMN, KLK8, SFRP1, CXADR, NADK, ENPP5, CPM, SSC4D, FETUB, CXCL16, ITGB6, ADAMTS16, CHRDL1, CD38, ACE2, ITGA5, NFASC, CEACAM5, IL1R2, PRL, CCL14, DPP4, LTBP2, TYRO3, MAEA, DSG4, ING1, IL17D, IL32, LPL, WNT9A, FGF5, PPY, NTF3, BCAN, CHI3L1, CFC1, IL10RB, ITGB1, FCAR, CD34, CCN4, CD33, ROR1, TEK, CD207, SLAMF8, PLAT, CTSB, SLAMF1, NCAN, CD1C, SIRPA, BOC, IGSF8, PTPRF, MMP8, GFRA3, SCG3, CST5, LEFTY2, ERBB2, LRRC25, LPCAT2, BAG3, IGFBP1, GGT1, HYAL1, FUCA1, LRRN1, PSG1, IL18, GKN1, NOMO1, SPINK5, RGMB, GH1, ARSB, TNXB, NAAA, IGFBP2, MEGF9, VEGFD, C1QTNF1, PLIN1, PVR, CD300LG, CCL23, CD274, DRAXIN, FGF21, CRH, CLMP, IDS, SLIT2, ITGB7, DDR1, CD5, IL5, NCAM1, ROBO1, CDCP1, TNFSF12, OLR1, SIGLEC10, COL6A3, GLT8D2, CRIP2, FAS, CCN3, SORT1, SOD2, CXCL10, GUCA2A, PAG1, CD99L2, FLT3, CLEC1A, CLEC4A, VSIG4, WIF1, FABP2, LIFR, CALCA, CD22, CA14, SIGLEC1, PLIN3, MOG, OXT, EDA2R, PI3, ITGB5, KLK14, CD302, CASP1, GPR37, PDGFC, FSTL3, FABP4, FCN2, ADAM15, EDIL3, ARID4B, DSG2, GNLY, SIGLEC9, MEPE, CA3, CLUL1, ICOSLG, CANT1, MAGED1, NFATC3, LGALS1, DNER, SLITRK6, DKK3, ITGB2, CA6, TNFRSF19, TGFBI, AXL, CEP164, CD8A, CAPG, LILRB5, IFNL1, PSPN, IL18R1, KRT5, CBLN4, CCL16, CXCL12, ACY1, SLITRK2, LAIR2, MUC13, IL33R, VAMP5, ACP5, ISM1, ADM, GFRA1, ADAMTS8, HAVCR1, FABP6, JUN, TNNI3, SLC39A14, BCAM, XG, CEACAM1, NOTCH1, NTRK2, PODXL2, VNN2, OPTC, PON3, TNFRSF10A, CES3, CCL22, YTHDF3, HMOX1, SDC1, SPINK4, ITGAM, KLK11, STX16, ADGRG2, TFF3, LRP1, LILRB2, VSTM2L, CCL18, CDHR1, RTN4R, CCL20, LRIG1, NOTCH3, PQBP1, GAL, NAMPT, OSM, PRCP, LEP, SETMAR, TNR, SCGB3A2, GPC1, SEZ6L, IGFBP7, SPON2, TBC1D17, CD4, RBP2, KLK13, THBS4, STC1, SIGLEC6, IL13RA1, GZMA, HPGDS, TFF2, EPCAM, MFAP5, ITIH3, THBS2, COLEC12, NT5E, RTBDN, UMOD, FGFBP1, THY1, PAMR1, COL4A1, CCL21, DCN, HSD11B1, ANXA5, AMFR, ANGPTL2, CPA2, ADA, ARSA, NCF2, WFIKKN2, SCG2, PCDH17, KIR2DL3, FST, ENPP7, ANG, MET, SMPDL3A, CSF2RA, SPP1, CNTN1, ART3, CCL26, ADAM8, SCARB2, CNTN5, IGFBPL1, HAO1, SULT2A1, AGER, VAT1, KLRD1, CES1, CA4, CD164, TACSTD2, PIK3AP1, HDGF, FOLR3, FAP, CKAP4, CHGB, CDH15, INHBC, CRTAC1, CCL7, CD93, NRP1, TREM2, GDNF, VEGFA, CXCL14, SLAMF6, CDHR2, IL10RA, SNCG, CGREF1, MPO, CD209, FASLG, FMR1, TNFRSF11A, CLEC6A, PROK1, ODAM, OBP2B, TGFBR2, LRPAP1, CBLIF, SERPINA11, ANGPT2, REG4, MCAM, CDNF, ERBB3, ITM2A, ACAN, GPA33, CLC, CCDC80, MPHOSPH8, NPTN, TNFRSF10B, ESM1, ROBO2, SCGB1A1, CRHBP, MERTK, SIT1, SEMA3F, IL15, KIRREL2, CDON, KDR, CES2, CD83, MMP7, TMPRSS5, LAMP3, HSPG2, FOLR1, ERBB4, IL12RB1, AMY2B, GBP2, TNFRSF4, MEGF10, TGM2, ITGAV, FCER2, C2, ADAMTS13, AREG, FAM3B, IL19, IL20, CD59, FGF23
